Gene lists read by software from the paper's tables and supplementary files (Rummagene). Names were converted to human gene symbols, whatever the organism studied; row order is not kept.

Genes (8): IL6 MAPK8 MAPK1 NFKB1 MAPK3 TNF TP53 AKT1
Column: main.pdf-4-Hub_protein

Paper: PMC10264333
